Paper: PMC13619610
Source: Rummagene, which extracts columns of genes from supplementary tables. Genes are given as human symbols even where the study used another organism, and not in the table's order.

Column: 41368_2026_464_MOESM3_ESM.xlsx-regulon_annotation-Table2_transcription_factor_of_epithelium_celltypes_regulon_annotation
Genes (40): ATF3, BMAL1, CEBPB, CEBPD, CHD2, E2F1, E2F7, EHF, ELF3, ETS1, FLI1, FOSL1, FOXC2, FOXN3, FOXP1, GRHL1, HES1, IRF1, IRF2, IRF9, KLF2, KLF3, NR3C1, PBX1, PITX1, PITX2, POLR2A, POU3F1, PRDM1, RUNX2, RUNX3, RXRA, SMARCA4, STAT1, STAT2, TFDP1, TFDP2, TWIST1, ZBTB7A, ZNF770

Column: 41368_2026_464_MOESM3_ESM.xlsx-regulon_annotation-Unnamed_2
Genes (35): A2M, A2ML1, AACS, ABCA1, ABHD15, ABHD5, ABL2, ABLIM1, ACAP1, ACSM3, ACTMAP, ADAM28, AEBP1, AGBL3, AGTPBP1, AIFM3, AIM2, AKAP13, ALS2CL, ANKRD28, AP3D1, ARHGEF25, ARID5A, ARSD, ASXL2, BGN, BHLHE41, BMAL1, BNC2, C1QTNF2, C1S, CADM1, CHD2, FFAR2, LMTK1

Column: 41368_2026_464_MOESM3_ESM.xlsx-regulon_annotation-Unnamed_3
Genes (40): ABCA12, ABHD3, ABLIM1, ACOX1, ADAMTS9, ADCY6, ADM, ADRA2C, AGBL5, AGTPBP1, ALDH1A3, ANGPTL2, ANKRD28, ANXA6, ARHGAP30, ARHGEF2, ARID5A, ARL17B, ASNS, ATP6V1A, BMP1, C10orf67, C2orf15, C3orf52, CA5B, CCDC68, CCDC88A, CCDC91, CCNE1, CDC42EP3, CHD7, CLU, CMPK2, COL3A1, CTDSP2, DAB2, DPYSL3, DUSP10, FMO4, MCC

Column: 41368_2026_464_MOESM3_ESM.xlsx-regulon_annotation-Unnamed_4
Genes (39): ABLIM1, ABR, ABTB3, ACVR2A, AGFG2, ANG, ANKRD40, ANKRD9, ANXA3, ANXA6, APOL6, ARHGAP27, ARID5B, ASF1B, ATF3, BCL7A, CAMK1D, CBLB, CCDC91, CCNE2, CD2, CDKL3, CDKN1C, CHODL, CLCF1, CLIP1, COL5A3, CTSS, CXCR4, DDR2, DDX47, DLG2, DUSP10, ERCC6, ETV6, FOXC1, GPM6B, MPPED2, NR6A1

Column: 41368_2026_464_MOESM3_ESM.xlsx-regulon_annotation-Unnamed_5
Genes (40): ABLIM2, ACACA, ADAMTS1, AHDC1, APOL1, ARHGAP32, BCL6, BEND7, BMPR1B, BRCA1, BST2, C2CD2L, CBX4, CD34, CD48, CDC25A, CDC42BPA, CHI3L1, CLDN14, CLDN15, CLMN, CLN5, CNOT1, COL6A1, CPA4, CUL4B, CXCL10, EPN2, ETS1, FBXO11, FERMT2, FEZ1, FGF18, FUT8, FZD2, GPNMB, HAS3, IER5L, PATZ1, PBX1

Column: 41368_2026_464_MOESM3_ESM.xlsx-regulon_annotation-Unnamed_6
Genes (39): ABR, ACAP2, ADAMTS4, AKTIP, APOL2, ARHGEF11, BCL9, CCDC149, CCNE2, CD34, CD52, CD55, CDC42EP4, CDC45, CDC7, CHST15, CLEC14A, CREB5, CSF3, CTNND1, DCAF12, DDX19B, DEPDC4, DLG1, EDN2, EGR2, FGFR1, FLRT2, GOLGB1, HERC6, HIP1R, HS3ST1, ING1, IRS1, ITPRIPL2, NPR3, PPM1B, PRKAG2, TAMALIN

Column: 41368_2026_464_MOESM3_ESM.xlsx-regulon_annotation-Unnamed_7
Genes (40): ACBD3, ACOX1, AHR, ALDH1A3, APOL6, ASCC2, BCOR, CD3D, CD69, CDC45, CDC6, CEBPB, CHST3, CNGB1, DDX60, DENND2C, DMXL1, DSP, ECSCR, EDN1, EID3, FBXL20, FOXA1, FOXC2, FOXP1, FSTL3, HOMER2, HS6ST2, IGFBP4, IL1B, INTS6, ISG15, LEF1, MEF2B, NR3C1, PAPPA, PRDM10, RXRA, SLC1A3, TMLHE

Column: 41368_2026_464_MOESM3_ESM.xlsx-regulon_annotation-Unnamed_8
Genes (39): ACLY, ACP3, ALDH6A1, ANXA1, ATP10B, B2M, BHLHE40, CD48, CD7, CDCA7, CENPM, CFL2, DAB2, DNMT3A, EGFL7, EIF4G1, ELF4, EPHB3, EPSTI1, FAM53C, FHOD1, HCFC2, HES1, HIC2, IFNGR2, IL1RN, IL6, IQCJ-SCHIP1, LAMA3, LCAT, MEIS1, MRAS, MRC2, PALM, PBXIP1, PDPN, PTPRG, SNX30, TTLL3

Column: 41368_2026_464_MOESM3_ESM.xlsx-regulon_annotation-Unnamed_9
Genes (39): ACOX1, ADAM23, ANKRD33B, AP1B1, BARX2, BST2, BTG1, CD52, CDK2, CLSPN, CREB5, CREM, DMD, EFCAB7, EMCN, ENTREP1, EPPK1, FIBIN, GSK3B, GTF2H2, HOMER2, ITGB8, KIAA0040, KLHL5, LAMC2, LRIG1, MMP14, MMP2, NAP1L2, PCYOX1L, PDE4DIP, PHLDA2, PIK3C2G, PTHLH, PTPRC, STEAP4, STX1A, TFDP2, WDR35

Column: 41368_2026_464_MOESM3_ESM.xlsx-regulon_annotation-Unnamed_10
Genes (40): ACP6, AHNAK, AP1G1, APOBEC3F, ARK2N, CD93, CDRT4, CDT1, CFAP68, CXCR4, DCUN1D3, DMC1, DPYSL3, ENG, EXO1, HCST, HDAC5, HOMEZ, IDE, IDO1, ITPKB, KYNU, LGALS1, MACROD2, NACC2, NFATC3, NR1D1, PCOLCE, PDE4D, PLEKHO1, PRKACB, RASGRP1, RHOBTB3, SACK1F, SEMA3C, STAMBPL1, SULF1, TMCC1, ZBTB42, ZCWPW1

Column: 41368_2026_464_MOESM3_ESM.xlsx-regulon_annotation-Unnamed_11
Genes (40): ACSF3, AKAP13, APOL6, AQR, C1GALT1, CARHSP1, CDH5, CHEK1, DDIT3, DRAM1, DSCC1, ENTPD1, FANCG, FBXO42, GPR183, H4C16, HEATR5A, IKZF2, IRF2, KLHL24, LETM1, LNX1, MAF, MMP13, NFE2L1, PDGFRB, PEAK1, PKN1, RELT, RIGI, SAA4, SKAP2, SOX9, SPATA7, THRB, TIAM2, UBE4B, ZNF182, ZNF248, ZNF384

Column: 41368_2026_464_MOESM3_ESM.xlsx-regulon_annotation-Unnamed_12
Genes (37): ACTR1A, AKTIP, ARHGEF10L, ARID5A, CACHD1, CCDC69, CEP152, DDX60, DEPDC4, DNAJB4, E2F7, FGD2, FLI1, FLRT3, GALNT6, HCST, HERC5, KCND3, KDM3B, LDLRAP1, LIPG, MACC1, MAN1C1, MRC2, MYH14, PCGF3, RASSF3, RGS3, SERPINB5, SESN2, SNAI1, STAT2, TRIO, TSHZ1, ZCCHC4, ZNF34, ZNF488

Column: 41368_2026_464_MOESM3_ESM.xlsx-regulon_annotation-Unnamed_13
Genes (32): ACTR1B, ALDH3B2, ARMCX1, ARRB1, CACNA2D3, CD68, COL15A1, DDX60L, DSN1, DUSP1, ESCO2, GIMAP7, GLI3, GRB7, HSD17B6, IFI44, KIF26B, LMOD3, MAST4, METTL4, MYO1F, NFAT5, NRCAM, NUP205, PRKCD, RASSF6, SGMS2, TDRD7, THY1, TUBA1A, ZNF354C, ZNF462

Column: 41368_2026_464_MOESM3_ESM.xlsx-regulon_annotation-Unnamed_14
Genes (29): ACTR3, ALDOC, ARRDC4, ASAH1, CDC42EP5, CEBPB, COL6A3, DTL, DTX3L, DUSP2, GPR161, HIC2, IFI44L, KDR, KHK, LRG1, N4BP3, NDRG4, NECAP1, NEFM, NFIA, ORAI2, OSBPL6, PPARGC1A, RAB23, SAA2, SBNO2, UBR1, ZNF575

Column: 41368_2026_464_MOESM3_ESM.xlsx-regulon_annotation-Unnamed_15
Genes (28): ADAM23, ALOX12, ASB7, ATP6V1D, CDKL5, CXCL2, DENND5A, E2F1, EIF2AK2, ERRFI1, GRB10, HR, IFI6, LDB2, LZTS1, NYNRIN, PDIA5, POLR2A, POU3F1, PRDM1, QPCT, RAC2, RAD51AP1, RBM12, RICTOR, SEMA3F, SETBP1, ZNF570

Column: 41368_2026_464_MOESM3_ESM.xlsx-regulon_annotation-Unnamed_16
Genes (27): ADCY7, ALS2CL, ATF2, ATP7A, CEACAM6, DENND4A, EGFL7, EPSTI1, FAM111B, FAM53C, HIF1A, IFFO2, IFIT1, MATN2, MCAM, OSBPL5, PDZRN4, RASD1, RBPMS, RGMB, RGS1, SDSL, SLC9A6, SMARCA4, SMOX, SOX13, TBKBP1

Column: 41368_2026_464_MOESM3_ESM.xlsx-regulon_annotation-Unnamed_17
Genes (27): ADIPOR2, AMFR, BCL2L2, BCL3, CLDN4, EMCN, ENC1, ETV7, FEN1, FLRT3, IL7, ITPRIP, JAG1, NETO2, PALM2AKAP2, PCDHB2, RHOB, RIMKLB, RTN4IP1, SEC23A, SYBU, TBX3, TCF19, TNFAIP2, TNIK, TNPO2, TRIM62

Column: 41368_2026_464_MOESM3_ESM.xlsx-regulon_annotation-Unnamed_18
Genes (26): AGAP3, ANKRD22, BCL6, BLNK, CORO1A, ENG, FAM111A, FOS, GATM, GINS2, IRF9, KCNK5, KIF1B, PAQR4, PECAM1, PLXNA2, RUNX1, RUNX3, SLC5A3, SOX6, THUMPD2, TIMELESS, USP32, ZBTB7A, ZNF567, ZNF827

Column: 41368_2026_464_MOESM3_ESM.xlsx-regulon_annotation-Unnamed_19
Genes (23): AGPAT3, ANKRD35, BDKRB1, BNIP3L, CPNE5, ENTPD1, FAM13C, FOSB, GMNN, IFNGR1, KLF13, LEMD1, MX1, PAQR6, PLXND1, POU2AF1, RUNX2, SPTAN1, SRGN, TFAP2C, TK1, YLPM1, ZC4H2

Column: 41368_2026_464_MOESM3_ESM.xlsx-regulon_annotation-Unnamed_20
Genes (20): AHCYL1, ANO10, BIRC3, CDIN1, CXCL17, ETS1, FKTN, FOSL1, IL20, KANK2, KLF3, LGR6, NPW, PLSCR4, PTPRM, SAMD4A, SETD7, SYCE1L, TAGAP, TMEM74

Column: 41368_2026_464_MOESM3_ESM.xlsx-regulon_annotation-Unnamed_21
Genes (20): AHDC1, ANXA1, BNC2, CAMK1D, DCUN1D3, FLT1, FOXO3, GBP1, IRF2BP1, KRT17, LHFPL2, MCM2, OSGIN2, PPP3CC, SELE, SEMA6D, TAB2, TMEM44, UBR7, WIPF1

Column: 41368_2026_464_MOESM3_ESM.xlsx-regulon_annotation-Unnamed_22
Genes (18): AHNAK, AQP3, BST2, CAMK2G, DDIT4, FSCN1, FYN, GBP4, LEF1, MAFK, MCM3, MPPED2, PARP10, RGMA, SELP, SLC16A4, TMPRSS4, ZC3H10

Column: 41368_2026_464_MOESM3_ESM.xlsx-regulon_annotation-Unnamed_23
Genes (17): AKAP8L, ARHGAP27, BTN3A1, CARHSP1, DIABLO, GADD45A, GGT5, HERC6, MAP7D1, MCM5, MSX2, NFIL3, PIKFYVE, SH3BGR, SHANK3, SPHK1, USP32

Column: 41368_2026_464_MOESM3_ESM.xlsx-regulon_annotation-Unnamed_24
Genes (16): AKT2, ARHGAP32, C1GALT1, CD82, DIO2, GIMAP1, IFI27, MCM6, MNT, NFKB2, NPAS1, RBFOX1, SLC16A5, STK17B, VWF, ZKSCAN1

Column: 41368_2026_464_MOESM3_ESM.xlsx-regulon_annotation-Unnamed_25
Genes (14): ALAD, ARHGEF10L, CDC42SE1, DNASE1, GIMAP4, HSPA1A, IFI44, MCM7, NDEL1, NLRC5, PBX1, REC8, SMAD9, VIM

Column: 41368_2026_464_MOESM3_ESM.xlsx-regulon_annotation-Unnamed_26
Genes (14): ALDOA, ARHGEF18, CACNA2D3, CDK13, DTX2, GIMAP7, ID4, IFI44L, MMS22L, NDRG1, NTF3, PDE4DIP, RUSC2, TBC1D2B

Column: 41368_2026_464_MOESM3_ESM.xlsx-regulon_annotation-Unnamed_27
Genes (14): AMFR, ARL5A, CDK17, CFAP263, DUSP5, GMFG, IFI6, IRF1, MNS1, NR1D1, OSMR, PHC1, SEC61A2, TBXAS1

Column: 41368_2026_464_MOESM3_ESM.xlsx-regulon_annotation-Unnamed_28
Genes (14): AMOTL2, ARRB1, CCL2, CELSR2, ECM1, GYPC, IFIH1, JDP2, NPC1, ODC1, PAG1, PHLDA3, SLC2A11, TCF19

Column: 41368_2026_464_MOESM3_ESM.xlsx-regulon_annotation-Unnamed_29
Genes (14): ANAPC7, ARRDC3, CCNG1, CES2, EDEM1, IFIT1, JUN, KDR, PAQR4, PHLDA2, PITX2, RAB8B, SPATA24, TFDP1

Column: 41368_2026_464_MOESM3_ESM.xlsx-regulon_annotation-Unnamed_30
Genes (14): ANGPTL4, ASAH1, CCNG2, CLINT1, EHD3, IFIT3, JUNB, LIMS2, PCNA, PIM1, PTHLH, RIPK2, STAT1, THAP10

Column: 41368_2026_464_MOESM3_ESM.xlsx-regulon_annotation-Unnamed_31
Genes (14): ANKRD13C, ATP11B, CCNJL, CORO2A, EPHA4, IRF9, JUND, LTB, PLK3, PSMC3IP, PTPRD, ROBO2, TMEM200B, TMEM231

Column: 41368_2026_464_MOESM3_ESM.xlsx-regulon_annotation-Unnamed_32
Genes (14): ANKRD35, ATP13A4, CD40, CPEB4, EPHX3, ISG15, KIAA0040, MEF2C, PPARG, RAD51, RAI14, SGK1, TRIM21, UBASH3B

Column: 41368_2026_464_MOESM3_ESM.xlsx-regulon_annotation-Unnamed_33
Genes (14): ANO10, ATP6V0A1, CD83, CPM, ERBB3, KLF11, LANCL3, NES, RALGDS, RAPGEF3, RFC4, SIDT2, TTC28, ZNF280C

Column: 41368_2026_464_MOESM3_ESM.xlsx-regulon_annotation-Unnamed_34
Genes (14): ANXA1, B3GALT4, CDC14A, CST6, EREG, KLF13, MSX2, PDGFB, RASSF8, RCOR1, RFC5, SLC24A1, VGLL3, ZNF367

Column: 41368_2026_464_MOESM3_ESM.xlsx-regulon_annotation-Unnamed_35
Genes (13): AP1B1, B4GALNT3, CEBPD, CTSS, FAM174B, KLF6, MX1, PDGFRB, RNF217, RORA, RPP25, SLC7A2, XAF1

Column: 41368_2026_464_MOESM3_ESM.xlsx-regulon_annotation-Unnamed_36
Genes (13): AP1M2, BCL2L1, CFL2, CTTNBP2NL, LRRFIP1, MX2, PLCB1, RP2, SACK1A, SATB1, SLBP, SLITRK6, ZNF502

Column: 41368_2026_464_MOESM3_ESM.xlsx-regulon_annotation-Unnamed_37
Genes (12): AQP3, BDH1, CGRRF1, CUL4B, FBXO32, NEDD9, OAS1, PLVAP, SLC22A17, SOCS3, UHRF1, ZNF529

Column: 41368_2026_464_MOESM3_ESM.xlsx-regulon_annotation-Unnamed_38
Genes (11): ARFGAP2, BLNK, CMBL, DCAKD, FBXO34, NFKB2, OAS2, PODXL, SLC43A3, TGFBR3, UNG

Column: 41368_2026_464_MOESM3_ESM.xlsx-regulon_annotation-Unnamed_39
Genes (11): ARHGAP17, BNIPL, CMPK2, DCTN4, FGD2, NFKBIZ, OAS3, PTP4A3, SPRY4, TGIF1, WDR76

Column: 41368_2026_464_MOESM3_ESM.xlsx-regulon_annotation-Unnamed_40
Genes (11): ARHGAP23, BSPRY, CPA6, DCUN1D3, GAS7, NR4A2, PARP14, PTPRB, SSPN, TIFA, ZNF257

Column: 41368_2026_464_MOESM3_ESM.xlsx-regulon_annotation-Unnamed_41
Genes (11): ARHGAP8, BTRC, CTTNBP2, DENND1B, DENND2B, GCHFR, NR4A3, PARP9, PTPRC, TNFSF15, ZNF367

Column: 41368_2026_464_MOESM3_ESM.xlsx-regulon_annotation-Unnamed_42
Genes (10): ARHGEF10L, CXCL10, DENND2D, GJB2, GPR15LG, ODC1, RAC2, RNF213, SULF1, TRIB2

Column: 41368_2026_464_MOESM3_ESM.xlsx-regulon_annotation-Unnamed_43
Genes (10): ARHGEF37, CYP11A1, DLG2, GPRC5A, PDE4B, RAMP2, RLIG1, ROBO1, SYNPO, TSC22D1

Column: 41368_2026_464_MOESM3_ESM.xlsx-regulon_annotation-Unnamed_44
Genes (10): ARL15, C1orf116, CYP1B1, DOC2B, GPX3, PHACTR1, RHOBTB3, SAMD9L, TBX1, WDR35

Column: 41368_2026_464_MOESM3_ESM.xlsx-regulon_annotation-Unnamed_45
Genes (10): ARL4D, C6orf132, CYP27A1, EML3, GRHL1, PPP1R15A, SAMHD1, SELE, SPMIP8, WWTR1

Column: 41368_2026_464_MOESM3_ESM.xlsx-regulon_annotation-Unnamed_46
Genes (10): ARL8A, CAB39L, DCUN1D3, EPHA4, HBEGF, RELT, SHROOM4, SLFN5, TGFB3, ZFP36L2

Column: 41368_2026_464_MOESM3_ESM.xlsx-regulon_annotation-Unnamed_47
Genes (10): ARPC1A, CADM4, EPHB6, HEPHL1, RIGI, RORA, SOX18, SP100, TNIP3, ZNF354A

Column: 41368_2026_464_MOESM3_ESM.xlsx-regulon_annotation-Unnamed_48
Genes (9): ARPC3, CALML3, DENND4A, ERBB2, HMOX1, SLC25A25, STAT1, STAT5A, TPM2

Column: 41368_2026_464_MOESM3_ESM.xlsx-regulon_annotation-Unnamed_49
Genes (9): ARRB1, CALML5, DENND5A, ETV2, HS3ST1, SLC6A8, STAT2, TMEM204, TSHZ3

Column: 41368_2026_464_MOESM3_ESM.xlsx-regulon_annotation-Unnamed_50
Genes (9): ARRDC1, CARHSP1, DNAJA1, EXPH5, HSPB8, SMAD7, TAP1, TSPAN7, WIPF1

Column: 41368_2026_464_MOESM3_ESM.xlsx-regulon_annotation-Unnamed_51
Genes (8): ASAH1, CAST, EFNB3, FABP6, ICA1, TLR3, ZNF180, ZNF701

Column: 41368_2026_464_MOESM3_ESM.xlsx-regulon_annotation-Unnamed_52
Genes (8): ASB8, CCDC120, ENC1, FAM3D, IKZF2, TAF4B, TP53BP1, ZNF462

Column: 41368_2026_464_MOESM3_ESM.xlsx-regulon_annotation-Unnamed_53
Genes (7): ATAD2B, CCDC69, ERF, FBXO38, ITPR1, TCF7, TRIM22

Column: 41368_2026_464_MOESM3_ESM.xlsx-regulon_annotation-Unnamed_54
Genes (7): ATL2, CD68, ETV7, FMN1, IVL, TGIF1, TRIM5

Column: 41368_2026_464_MOESM3_ESM.xlsx-regulon_annotation-Unnamed_55
Genes (7): ATP10D, CDKL5, FAAH2, FNBP1L, KIFC3, TIPARP, TRIM69

Column: 41368_2026_464_MOESM3_ESM.xlsx-regulon_annotation-Unnamed_56
Genes (7): ATP2A2, CDKN2B, FAM117A, FOSL2, KLK10, TTLL1, TUBB3

Column: 41368_2026_464_MOESM3_ESM.xlsx-regulon_annotation-Unnamed_57
Genes (7): ATP6AP2, CEACAM19, FBXL14, FOXN1, KRT24, UBC, UBE2L6

Column: 41368_2026_464_MOESM3_ESM.xlsx-regulon_annotation-Unnamed_58
Genes (7): ATP6V0A1, CEACAM6, FBXL20, GALNT7, KRT78, UBR2, WDR49

Column: 41368_2026_464_MOESM3_ESM.xlsx-regulon_annotation-Unnamed_59
Genes (6): ATP6V1F, CES2, FLT3LG, GAS7, LCN2, UGT1A7

Column: 41368_2026_464_MOESM3_ESM.xlsx-regulon_annotation-Unnamed_60
Genes (6): ATP8B1, CGN, FOXC1, GGA1, LIPE, VMO1

Column: 41368_2026_464_MOESM3_ESM.xlsx-regulon_annotation-Unnamed_61
Genes (6): ATXN7L3, CLCN3, GBP1, GLI4, LNX1, WDTC1

Column: 41368_2026_464_MOESM3_ESM.xlsx-regulon_annotation-Unnamed_62
Genes (6): B3GNT2, CLDN4, GEM, GRAMD1C, LPIN1, XAF1

Column: 41368_2026_464_MOESM3_ESM.xlsx-regulon_annotation-Unnamed_63
Genes (5): B4GALT3, CLINT1, GLI3, IL13RA1, LRG1

Column: 41368_2026_464_MOESM3_ESM.xlsx-regulon_annotation-Unnamed_64
Genes (5): BAIAP2L1, CLIP1, GPRC5C, INSIG2, LRP2BP

Column: 41368_2026_464_MOESM3_ESM.xlsx-regulon_annotation-Unnamed_65
Genes (5): BAZ2A, CLIP4, GRIP1, IRF2, MAPK7

Column: 41368_2026_464_MOESM3_ESM.xlsx-regulon_annotation-Unnamed_66
Genes (5): BCAS3, CLN8, GTF2B, KDM5B, MECOM

Column: 41368_2026_464_MOESM3_ESM.xlsx-regulon_annotation-Unnamed_67
Genes (5): BCKDHA, CNFN, HAAO, KLHL18, MUC20

Column: 41368_2026_464_MOESM3_ESM.xlsx-regulon_annotation-Unnamed_68
Genes (5): BCKDK, CPEB4, HDX, KLHL28, MUC21

Column: 41368_2026_464_MOESM3_ESM.xlsx-regulon_annotation-Unnamed_69
Genes (5): BCL2L2, CPM, HERC5, KRT13, N4BP3

Column: 41368_2026_464_MOESM3_ESM.xlsx-regulon_annotation-Unnamed_70
Genes (5): BCL9L, CRABP2, HLA-F, KSR1, NDRG2

Column: 41368_2026_464_MOESM3_ESM.xlsx-regulon_annotation-Unnamed_71
Genes (5): BCR, CREB3L2, HYI, LAMP2, NUAK2

Column: 41368_2026_464_MOESM3_ESM.xlsx-regulon_annotation-Unnamed_72
Genes (5): BDH1, CRNN, ICAM1, LCOR, OCLN

Column: 41368_2026_464_MOESM3_ESM.xlsx-regulon_annotation-Unnamed_73
Genes (5): BDNF, CRYAB, ID4, LIMK2, PCSK5

Column: 41368_2026_464_MOESM3_ESM.xlsx-regulon_annotation-Unnamed_74
Genes (5): BNIP3L, CSK, IFIT1, LNX1, PGLYRP4

Column: 41368_2026_464_MOESM3_ESM.xlsx-regulon_annotation-Unnamed_75
Genes (5): BTBD10, CST6, IFIT3, LPAR5, PLA2G4B

Column: 41368_2026_464_MOESM3_ESM.xlsx-regulon_annotation-Unnamed_76
Genes (5): C11orf52, CSTA, IFIT5, LRRC1, PLAC8

Column: 41368_2026_464_MOESM3_ESM.xlsx-regulon_annotation-Unnamed_77
Genes (5): CSTB, IGFBP4, LYST, PLEKHA7, TOP6BL

Column: 41368_2026_464_MOESM3_ESM.xlsx-regulon_annotation-Unnamed_78
Genes (5): CTNNBIP1, IL15, MAML3, PLEKHM1, PRMT2IP

Column: 41368_2026_464_MOESM3_ESM.xlsx-regulon_annotation-Unnamed_79
Genes (5): COXFA4L3, CTNND1, IL6ST, MAP3K1, PRDM1

Column: 41368_2026_464_MOESM3_ESM.xlsx-regulon_annotation-Unnamed_80
Genes (5): CTTNBP2NL, IRF1, MAP7, PHAF1, PRSS22

Column: 41368_2026_464_MOESM3_ESM.xlsx-regulon_annotation-Unnamed_81
Genes (5): C1orf198, CUL4B, IRF9, MARK2, RAB11FIP1

Column: 41368_2026_464_MOESM3_ESM.xlsx-regulon_annotation-Unnamed_82
Genes (5): C1orf210, CWH43, IRX4, MAST4, RBM47

Column: 41368_2026_464_MOESM3_ESM.xlsx-regulon_annotation-Unnamed_83
Genes (5): C1orf56, CXCL17, JDP2, MBTD1, RBMS2

Column: 41368_2026_464_MOESM3_ESM.xlsx-regulon_annotation-Unnamed_84
Genes (5): C6orf132, CXXC5, KITLG, MDFIC, RIN3

Column: 41368_2026_464_MOESM3_ESM.xlsx-regulon_annotation-Unnamed_85
Genes (5): CADM4, CYP2J2, KLF10, MED23, RND1

Column: 41368_2026_464_MOESM3_ESM.xlsx-regulon_annotation-Unnamed_86
Genes (5): CALCOCO2, CYP4F3, KLF9, MEIS1, S100A9

Column: 41368_2026_464_MOESM3_ESM.xlsx-regulon_annotation-Unnamed_87
Genes (5): CAMK1D, DAAM1, KREMEN2, MGLL, SERPINB11

Column: 41368_2026_464_MOESM3_ESM.xlsx-regulon_annotation-Unnamed_88
Genes (5): CAMK2N1, DDI2, KRT8, MGST2, SERPINB3

Column: 41368_2026_464_MOESM3_ESM.xlsx-regulon_annotation-Unnamed_89
Genes (5): CAMTA2, DEGS2, LGALS9, MON2, SH2D4A

Column: 41368_2026_464_MOESM3_ESM.xlsx-regulon_annotation-Unnamed_90
Genes (5): CAPG, DENND1B, LITAF, MORC3, SMG7

Column: 41368_2026_464_MOESM3_ESM.xlsx-regulon_annotation-Unnamed_91
Genes (5): CAPN1, DIO2, LMO4, MPZL3, SNCG

Column: 41368_2026_464_MOESM3_ESM.xlsx-regulon_annotation-Unnamed_92
Genes (5): CAPN14, DLG3, LRTM1, MTPN, SORBS2

Column: 41368_2026_464_MOESM3_ESM.xlsx-regulon_annotation-Unnamed_93
Genes (5): CAPN2, DMKN, LTBP2, MTSS1, SPNS2

Column: 41368_2026_464_MOESM3_ESM.xlsx-regulon_annotation-Unnamed_94
Genes (5): CAPNS1, DNAJC16, MARCKSL1, MXI1, SPRR1B

Column: 41368_2026_464_MOESM3_ESM.xlsx-regulon_annotation-Unnamed_95
Genes (5): CARHSP1, DNAJC5, MLF1, N4BP2L2, SPRR2A

Column: 41368_2026_464_MOESM3_ESM.xlsx-regulon_annotation-Unnamed_96
Genes (5): CARM1, DOCK9, NAMPT, NCK2, SPRR2D

Column: 41368_2026_464_MOESM3_ESM.xlsx-regulon_annotation-Unnamed_97
Genes (5): CAST, DSC2, NCKAP5, NCOA1, SPRR2F

Column: 41368_2026_464_MOESM3_ESM.xlsx-regulon_annotation-Unnamed_98
Genes (5): CBR3, DSP, NCKAP5L, NCOA2, ST3GAL1

Column: 41368_2026_464_MOESM3_ESM.xlsx-regulon_annotation-Unnamed_99
Genes (5): CCDC120, DSTYK, NCOA7, NFE2L2, STX19

Column: 41368_2026_464_MOESM3_ESM.xlsx-regulon_annotation-Unnamed_100
Genes (5): CCDC97, DUOXA1, NFIB, NPEPPS, SUSD4

Column: 41368_2026_464_MOESM3_ESM.xlsx-regulon_annotation-Unnamed_101
Genes (5): CCND1, DUSP16, NFIL3, NYNRIN, TGFA

Column: 41368_2026_464_MOESM3_ESM.xlsx-regulon_annotation-Unnamed_102
Genes (5): CDA, DUSP22, NFKB2, OSBPL2, TGM3

Column: 41368_2026_464_MOESM3_ESM.xlsx-regulon_annotation-Unnamed_103
Genes (5): CDH1, DYNLT3, NFKBIE, P2RY2, TMEM51

Column: 41368_2026_464_MOESM3_ESM.xlsx-regulon_annotation-Unnamed_104
Genes (5): CDK19, EHBP1L1, NINJ1, PCDH1, TMEM91

Column: 41368_2026_464_MOESM3_ESM.xlsx-regulon_annotation-Unnamed_105
Genes (5): CDKN2B, EHF, NKX3-1, PGAP3, TMPRSS11D

Column: 41368_2026_464_MOESM3_ESM.xlsx-regulon_annotation-Unnamed_106
Genes (5): CEPT1, EIF4EBP2, NR2C2, PHKB, TMPRSS11F

Column: 41368_2026_464_MOESM3_ESM.xlsx-regulon_annotation-Unnamed_107
Genes (5): CERK, ELOVL1, NRSN2, PIK3C2B, TMPRSS2

Column: 41368_2026_464_MOESM3_ESM.xlsx-regulon_annotation-Unnamed_108
Genes (5): CGN, ELOVL4, NTF3, PLAC8, TIPE3

Column: 41368_2026_464_MOESM3_ESM.xlsx-regulon_annotation-Unnamed_109
Genes (5): CHD7, ELOVL6, NTRK2, PLD1, TNIP3

Column: 41368_2026_464_MOESM3_ESM.xlsx-regulon_annotation-Unnamed_110
Genes (5): CHMP4B, EMP1, NUB1, PLD2, TRIM11

Column: 41368_2026_464_MOESM3_ESM.xlsx-regulon_annotation-Unnamed_111
Genes (5): CHMP4C, EMP2, NUBPL, PLEKHA5, TRIM56

Column: 41368_2026_464_MOESM3_ESM.xlsx-regulon_annotation-Unnamed_112
Genes (5): CKMT1A, ENDOU, OASL, PLEKHA7, TRPV4

Column: 41368_2026_464_MOESM3_ESM.xlsx-regulon_annotation-Unnamed_113
Genes (5): CLCN5, EPHA1, P4HA1, PLEKHM1, TTC22

Column: 41368_2026_464_MOESM3_ESM.xlsx-regulon_annotation-Unnamed_114
Genes (5): CLDN4, EPHB3, PANX1, PLXNB1, UGCG

Column: 41368_2026_464_MOESM3_ESM.xlsx-regulon_annotation-Unnamed_115
Genes (5): CLDN7, EPN3, PARP11, PREPL, USP6NL

Column: 41368_2026_464_MOESM3_ESM.xlsx-regulon_annotation-Unnamed_116
Genes (5): CLINT1, EPS8L2, PARP3, PRKAG2, VPS37B

Column: 41368_2026_464_MOESM3_ESM.xlsx-regulon_annotation-Unnamed_117
Genes (5): CLIP1, ERBB2, PARP8, PRKCH, WWTR1

Column: 41368_2026_464_MOESM3_ESM.xlsx-regulon_annotation-Unnamed_118
Genes (5): CLOCK, ERBB3, PATZ1, RAB11A, ZG16B

Column: 41368_2026_464_MOESM3_ESM.xlsx-regulon_annotation-Unnamed_119
Genes (5): CLPX, ESRP2, PCGF2, RAB11FIP1, ZP3
